Paper: PMC13112607
Source: Rummagene, which extracts columns of genes from supplementary tables. Genes are given as human symbols even where the study used another organism, and not in the table's order.

Column: v1.xml-Table_1-DNAAF
Genes (14): DNAAF5 DAW1 DNAAF2 CFAP298 CFAP300 DNAAF3 LRRC56 DNAAF6 DNAAF4 SPAG1 DNAAF19 DNAAF1 ZMYND10 DNAAF11

Column: v1.xml-Table_1-Synonym_s
Genes (8): DNAAF2 DNAAF4 DNAAF5 DNAAF1 DNAAF11 DNAAF19 ZMYND10 DNAAF6
